Gene lists read by software from the paper's tables and supplementary files (Rummagene). Names were converted to human gene symbols, whatever the organism studied; row order is not kept.

Genes (4): EXOSC2, EXOSC9, EXOSC10, EXOSC8
Column: sensors-21-07606.nxml--Pipe_Number
Caption: shown in Figure 8. The parameters of the heating network pipes were shown in **Table 1**  Parameters of heating pipe networkp1p2p3p4p5p6p7p8p9p10

Paper: PMC8624680
